Paper: PMC11043430
Source: Rummagene, which extracts columns of genes from supplementary tables. Genes are given as human symbols even where the study used another organism, and not in the table's order.

Column: 41467_2024_47536_MOESM1_ESM.pdf-43-Gene
Genes (12): OGDH GLS GOT1 IDH1 LDHA IDH3A PSAT1 IDH3G GOT2 ALDOA GLS2 IDH3B

Column: 41467_2024_47536_MOESM8_ESM.xlsx-FigS11-Unnamed_1
Genes (6): OGDH GOT1 GLS GLS2 GOT2 PSAT1
